Gene lists read by software from the paper's tables and supplementary files (Rummagene). Names were converted to human gene symbols, whatever the organism studied; row order is not kept.

Genes (26): AGO1 AGO2 AGO3 AGO4 CHD3 CHD4 CHD5 DGCR8 DNMT1 DNMT3A DROSHA GATAD2A HDAC1 HDAC2 MAEL MBD2 MBD3 MTA1 MTA2 MTA3 PIWIL1 PIWIL2 PIWIL4 PLD6 RBBP4 RBBP7
Column: 41598_2021_94193_MOESM2_ESM.xlsx-Cynops-Table_S2
Caption: were retrieved in the female and male gonadal transcriptomes of C. orientalis (Supplementary Table **S2**)  Supplementary Table S2

Genes (15): CHD3 CHD4 CHD5 DNMT1 DNMT3A GATAD2A HDAC1 HDAC2 MBD2 MBD3 MTA1 MTA2 MTA3 RBBP4 RBBP7
Column: 41598_2021_94193_MOESM2_ESM.xlsx-Latimeria-Gene; 41598_2021_94193_MOESM2_ESM.xlsx-Protopterus-Gene
Caption: were retrieved in the female and male gonadal transcriptomes of C. orientalis (Supplementary Table **S2**)  Supplementary Table S2

Genes (22): AGO1 AGO2 AGO3 AGO4 CHD4 DGCR8 DNMT1 DROSHA HDAC1 HDAC2 MAEL MBD2 MBD3 MTA1 MTA2 MTA3 PIWIL1 PIWIL2 PIWIL4 PLD6 RBBP4 RBBP7
Column: 41598_2021_94193_MOESM3_ESM.xlsx-TPM_silencing_genes-gene_name
Caption: fraction = 0.98. TE counts for C. orientalis were listed in the Supplementary Table **S3**  Supplementary Table S3

Paper: PMC8292531
